Paper: PMC6520917
Source: Rummagene, which extracts columns of genes from supplementary tables. Genes are given as human symbols even where the study used another organism, and not in the table's order.

Column: cancers-11-00475.nxml--HDAC
Caption: HDAC6-selective inhibitor, and vorinostat (a pan-HDAC inhibitor) toward the main HDACs are displayed in **Table 1**  The characteristics of each HDAC Classes, substrates, biological functions and IC50 values for panobinostat, ricolinostat, and vorinostat with respect to each HDAC (HDAC1, 2, 3, 4, 6, 8, 9) are displayed. IC50 values for panobinostat, ricolinostat, and vorinostat was cited from [2,3,4], respectively. GATA1/2, GATA binding factor 1/2; STAT1/3, signal transducers and activators of transcription 1/3; C/EBPα, CCAAT/enhancer binding protein α; SMC3, structural maintenance of chromosome 3PanobinostatHDAC1HDAC2HDAC3HDAC4HDAC6HDAC8HDAC9
Genes (7): HDAC1, HDAC2, HDAC3, HDAC4, HDAC6, HDAC8, HDAC9
